Source: Rummagene, which extracts columns of genes from supplementary tables. Genes are given as human symbols even where the study used another organism, and not in the table's order.

Genes (25): ACO1 ACTB ADAMTS16 APC CAMK2A CCNG1 CDX1 CRIM1 DMRT2 DTNBP1 FBXO10 FRMPD1 G6PD GABRB2 GMDS HPRT1 IRX1 JARID2 LOX SEMA6A SHB SLC1A1 SLC6A7 SYNPO ZNF474
Column: pgen.1000140.s006.doc-0-Gene
Caption: cycles of 94°C for 30 sec, annealing for 30 sec at the appropriate temperature (**Table S4**)  List of primers used for SNP validation (SNP), confirmation of expression in fibroblasts (Expression), BAC confirmation (BAC) and qRT-PCR.(0.06 MB DOC)  Click here for additional data file

Paper: PMC2453332
